Paper: PMC8699560
Gene lists read by software from the paper's tables and supplementary files (Rummagene). Names were converted to human gene symbols, whatever the organism studied; row order is not kept.

Column: cancers-13-06180.nxml--Gene
Caption: ERK, c-jun, MITF, MDM2, and BCL-2 [19,23]. In this section, we provide an overview (**Table 1**)  Epigenetic modifiers regulate the tumor suppressor genes (TSGs) and oncogenes important for melanoma progressionCDKN2AMTAPPTENProteinRASSF1AAPAF-1TP53RASERKC-JUNMITFMDM2BCL-2
Genes (8): MDM2, PTEN, CDKN2A, TP53, MITF, APAF1, MTAP, RASSF1
